Paper: PMC8239245
Gene lists read by software from the paper's tables and supplementary files (Rummagene). Names were converted to human gene symbols, whatever the organism studied; row order is not kept.

Column: Table_1.DOCX-0-Gene
Caption: using the formula 2–(SΔCT–CΔCT). The primers used in the current study are listed in **Supplementary Table 1**  Click here for additional data file
Genes (11): BAX, BMP15, CAT, CDK1, CDX2, GDF9, MOS, POU5F1, SOD1, SOD2, TEAD4
